Paper: PMC13604853
Gene lists read by software from the paper's tables and supplementary files (Rummagene). Names were converted to human gene symbols, whatever the organism studied; row order is not kept.

Column: v1.xml-Table_A1-Reported_Target_Genes
Genes (10): AKT1, AKT2, BCAR3, LRP8, PABPC1, RPSA, TAS1R3, TYRO3, VASH1, WDR1
